Paper: PMC7425660
Source: Rummagene, which extracts columns of genes from supplementary tables. Genes are given as human symbols even where the study used another organism, and not in the table's order.

Column: ott-13-7605.nxml--Antigen
Caption: at diagnosis on BM aspirates of the three patients are summarized in Tables 1, **2**  Immunohistochemical Results at DiagnosisCD3CD56CD20CD30CD8CD4CD7CD5CD57CD10Ki67
Genes (8): TNFRSF8 NCAM1 CD4 CD5 CD7 MME B3GAT1 CD8A
